Paper: PMC12216326
Gene lists read by software from the paper's tables and supplementary files (Rummagene). Names were converted to human gene symbols, whatever the organism studied; row order is not kept.

Column: 41467_2025_60547_MOESM3_ESM.xlsx-Total_level_upregulated-Unnamed_0
Genes (801): ABAT, ABCA10, ABCA3, ABCA5, ABCB10, ABCC8, ABCD1, ABCG4, ABHD17A, ABHD18, ABLIM3, ABR, ACHE, ACOT4, ACVR1, ADAMTS12, ADAMTS16, ADAMTS6, ADAMTSL1, ADGRF4, ADGRG1, ADM2, ADM5, ADORA2A, AFAP1L2, AFMID, AGA, AGTR1, AK1, AKAP5, AKNA, ALDH1L2, ALDH8A1, ALOX12B, AMPD3, ANGPT1, ANKRD13A, ANKRD2, ANKRD30A, ANKRD34A, ANKRD44, ANTXR1, AOC2, AP1S2, AP2A1, APBB1IP, APLN, APLP1, APOE, APOL1, AQP11, ARFGAP3, ARHGAP10, ARHGAP33, ARHGDIB, ARHGEF17, ARHGEF19, ARHGEF40, ARL13A, ARL14, ARL5B, ARPP21, ARSA, ARSJ, ARVCF, ASAH2, ATP10A, ATP13A2, ATP2A3, ATP9A, ATXN10, AVIL, AVPR1A, BCAM, BCAN, BCL2A1, BEAN1, BHLHE40, BLOC1S6, BMF, BNIPL, BST1, BST2, BTD, C11orf86, C12orf57, C12orf76, C15orf62, C1QL4, C1QTNF1, C1R, C1orf116, C1orf52, C20orf144, C3orf18, C9orf72, CABP1, CACFD1, CACNA1G, CACNA2D2, CADM1, CALCB, CALCOCO1, CALHM5, CAMK2A, CAPN8, CARNMT1, CATSPER1, CATSPERG, CAV2, CBS, CCDC136, CCDC181, CCDC200, CCDC78, CCDC80, CCL2, CCL27, CCN5, CD160, CD163L1, CD274, CD40, CD59, CD70, CDADC1, CDC42BPG, CDH24, CDH9, CDHR3, CDK5R2, CDKL2, CDS1, CEACAM19, CEL, CEP135, CERCAM, CES4A, CFAP251, CGN, CHAC1, CHCHD7, CHMP2B, CHPF, CHRFAM7A, CHRNB1, CLCN1, CLDN12, CLDND2, CLOCK, CLTRN, CNGA4, CNIH2, CNOT12, CNOT6, COL11A2, COL1A1, COL28A1, COL4A3, COL4A4, COL5A1, COL7A1, COMMD8, CORO1A, CORO2B, CORO6, COX6B2, COXFA4L2, CPA4, CRABP2, CREG2, CRIM1, CRIP3, CRISPLD2, CRLF2, CRYBG1, CTNNAL1, CTSS, CUZD1, CXCL8, CYB561D1, CYB5R1, CYP1A1, CYP39A1, CYP3A5, CYP4V2, CYSRT1, DAAM1, DBNDD2, DCLK1, DCP2, DCUN1D3, DDN, DDX60L, DEF6, DENND11, DHRS1, DIPK2A, DKK3, DLK2, DLL4, DMKN, DMRTA2, DNAJA4, DNAJB13, DNAJC12, DNM3, DOCK11, DOCK3, DOCK4, DOK3, DPYSL5, DRP2, DSEL, DUSP1, DUSP15, DUSP22, DUSP3, ECM1, EDIL3, EEF1A2, EEPD1, EFEMP1, EFHD2, EGFR, EGR1, EHD2, EIF1AX, EIF4E3, ELOVL2, ELOVL4, EML6, EPHA4, EPHX4, ERAP2, EREG, ESAM, ETNK2, EVI2B, EVI5L, EXOC7, EYA2, FADS3, FAM131B, FAM131C, FAM241A, FAM24B, FAM89A, FAT3, FAT4, FBXL15, FBXL16, FBXL17, FBXW10, FCER1G, FCHSD1, FCMR, FES, FGF11, FGF2, FKBP1B, FKBP7, FLNA, FNDC3A, FOXH1, FSTL3, FURIN, FXYD5, FYN, GALNT5, GALNT6, GAS6, GBGT1, GCSAM, GGT7, GLIPR1, GLIPR1L2, GLIPR2, GNB3, GNG2, GNG3, GNGT1, GNMT, GNPNAT1, GOLGA7B, GOLT1A, GPAT3, GPNMB, GPR137B, GPR162, GPR179, GPR180, GPR3, GPR68, GPRASP2, GPSM3, GPX3, GRAMD1C, GREM1, GRIK5, GRIN3A, GRN, GTPBP8, GXYLT1, H1-2, H2AC13, H2AC6, H2BC18, H2BC21, H3-5, H3C10, H4C8, HACD4, HAP1, HAS2, HCFC1R1, HECA, HIPK4, HLA-B, HLA-C, HOMER3, HOXA2, HOXB9, HOXD11, HS3ST1, HSPB8, IDS, IFI27, IFI27L2, IFI6, IFIT1, IFITM1, IFITM10, IFITM2, IFITM3, IGFBP6, IGLON5, IL11, IL18R1, IL1RAP, IL22RA1, IL31RA, IL7R, INCA1, INPP5A, INSIG2, INTS6L, IQCN, IRAK2, IRF4, IRF7, ISG15, ITGA1, ITGA11, ITGA4, ITGA5, ITGAX, ITGBL1, ITIH4, ITM2C, JPH3, KATNAL1, KCNAB3, KCNE4, KCNH3, KCNIP2, KCNQ1, KCNV1, KCTD11, KIF5A, KIFC2, KIRREL2, KLB, KLHDC8B, KLHL2, KLHL25, KLHL4, KNDC1, KPNA7, KRT222, KRT80, KRTAP3-1, KSR2, LAMC2, LAMP3, LAT2, LBX2, LCLAT1, LCP1, LDOC1, LGI3, LILRB3, LIMD2, LIMK2, LMNTD2, LMOD1, LMX1B, LOXL1, LOXL2, LPP, LRRC4B, LRRC56, LRRC66, LRRC8C, LRRN3, LSM11, LSR, LTB4R, LY6G5C, LYNX1, MAGED2, MAN2B2, MAP3K13, MAP4K2, MAPK8IP1, MAPRE2, MARCHF4, MARCHF9, MDGA1, MELTF, METRN, MFGE8, MFSD2B, MFSD8, MGARP, MGLL, MIGA1, MIGA2, MITF, MMP10, MMRN2, MOCS1, MOSPD3, MPC1, MPP2, MPZ, MSC, MTMR9, MUC12, MX1, MYH15, MYL9, MYO15A, MYO5A, MYPN, N4BP2, N4BP3, NAALADL1, NAGK, NAGS, NALCN, NAP1L5, NAPG, NCF2, NCMAP, NDRG4, NEK10, NEXN, NHLRC3, NIPAL4, NIPSNAP3A, NIPSNAP3B, NKD1, NKX6-1, NKX6-2, NLRP1, NOTCH4, NOVA2, NPC2, NPR3, NR1D2, NRBP2, NRGN, NRIP3, NRM, NRXN3, NUP58, NXPH4, OASL, OGFRL1, OLFML2B, OLR1, OR1F1, OSBPL6, OSTM1, OXCT1, OXR1, OXTR, P2RY2, P3H3, P3R3URF-PIK3R3, PADI3, PALM3, PAQR3, PARD6A, PARP12, PARP9, PAWR, PAX9, PBXIP1, PCDH18, PCMTD1, PCTP, PDCD4, PDE1C, PDE4C, PDGFB, PDGFRA, PDP1, PDSS2, PEAR1, PEX39, PGAP3, PGM2L1, PGRMC2, PHLPP2, PHTF2, PI4K2A, PIANP, PIK3IP1, PIK3R3, PIP4P2, PIP5KL1, PIWIL2, PJA2, PLA2G15, PLA2R1, PLAC1, PLAG1, PLAT, PLCXD2, PLEK2, PLEKHB1, PLEKHG6, PLEKHO2, PLPP5, PMAIP1, POLD4, POU2F2, POU4F1, PPL, PPP1R3F, PRADC1, PRICKLE2, PRICKLE4, PRKCZ, PROB1, PROC, PROX1, PRPH, PRR22, PRR36, PRRG4, PRSS16, PRSS22, PSCA, PSD, PSD3, PTCH2, PTGER4, PTGES3L, PTHLH, QRFP, QRICH2, QSOX1, R3HDM4, RAB30, RAB38, RAB40A, RAB41, RAB43, RADX, RASA2, RASA4, RASA4B, RASGRF2, RASSF10, RASSF2, RBM3, RBP7, RCBTB2, RECK, REEP2, RELL2, RETREG1, RGL3, RGS17, RGS9, RHBDF1, RIGI, RIMS3, RING1, RLN2, RNF121, RNF182, RNFT1, RP2, RPA4, RPGRIP1, RPS6KA2, RPS6KA5, RPS6KA6, RRM2B, RTL8C, RTN2, S100A3, SACK1B, SAMD13, SAMD4A, SAMD9, SAMTOR, SBK1, SBK3, SCG2, SCN1B, SCN2A, SCN3A, SCN4A, SCN9A, SEMA4F, SEMA6C, SEPSECS, SERINC4, SERPINB7, SERPINE1, SESN2, SGK3, SGPL1, SGTB, SH2B3, SH2D7, SHC3, SHC4, SIGIRR, SLC12A8, SLC17A7, SLC1A1, SLC1A4, SLC22A4, SLC24A4, SLC25A42, SLC2A12, SLC35A5, SLC37A1, SLC39A13, SLC41A2, SLC41A3, SLC45A1, SLC47A2, SLC48A1, SLC4A8, SLC50A1, SLC6A15, SLC6A9, SLC7A8, SLC8A1, SLC9A6, SLCO4C1, SMIM10L2B, SMIM29, SMPD1, SNCA, SORL1, SPACA6, SPAST, SPATA12, SPEG, SPHK1, SPMIP1, SPOCD1, SPOCK1, SPP1, SPRED3, SPTB, SRGN, SRPX, SRPX2, SRRM3, STAC, STAT5B, STK17B, STK33, STK38L, STON1, STON1-GTF2A1L, STYK1, SUCNR1, SUCO, SUN2, SVIP, SWAP70, SYBU, SYK, SYNJ1, SYP, SYT11, SYTL2, TAC4, TAGLN, TAPBPL, TAS1R3, TBC1D19, TCAF2, TCAP, TCF21, TCF24, TCN1, TDG, TFPI2, TGFBR1, THEMIS2, THSD1, THY1, TIGD1, TIGD3, TIMP1, TJP2, TLR3, TLR4, TM7SF2, TMC3, TMC7, TMCC2, TMEFF2, TMEM130, TMEM131L, TMEM132A, TMEM154, TMEM161B, TMEM221, TMEM243, TMEM25, TMEM26, TMEM86A, TMSB15C, TMT1A, TNFRSF11A, TNFRSF12A, TNFRSF9, TNFSF12, TNK1, TNNI3, TP53I3, TP53INP2, TRANK1, TRIM23, TRIM36, TRIML2, TRO, TRPA1, TSPAN17, TSPYL2, TSSK2, TTC14, TTC33, TTLL9, TUFT1, TULP3, TXK, UACA, UBASH3B, UBE2B, UBE2V2, UBE2W, UCN2, UGT2B10, UGT2B15, UGT2B7, UHMK1, ULBP1, UQCC6, USP2, VAMP1, VAMP7, VAV1, VAX1, VDR, VLDLR, VMO1, VSIR, VSX1, VWA5B2, VWA7, WASHC4, WBP2NL, WDR88, WNT5B, ZACN, ZCCHC10, ZCCHC12, ZDHHC22, ZFP1, ZFYVE1, ZIC5, ZNF213, ZNF365, ZNF580, ZNF705A, ZNF821, ZNF853, ZSWIM9

Column: 41467_2025_60547_MOESM3_ESM.xlsx-Total_level_upregulated-GENE
Genes (801): ABAT, ABCA10, ABCA3, ABCA5, ABCB10, ABCC8, ABCD1, ABCG4, ABHD17A, ABHD18, ABLIM3, ABR, ACER1, ACHE, ACOT4, ACVR1, ADAMTS12, ADAMTS16, ADAMTS6, ADAMTSL1, ADGRF4, ADGRG1, ADM2, ADM5, ADORA2A, AFAP1L2, AFMID, AGA, AGTR1, AK1, AKAP5, AKNA, ALDH1L2, ALDH8A1, ALOX12B, AMPD3, ANGPT1, ANKRD13A, ANKRD2, ANKRD30A, ANKRD34A, ANKRD44, ANTXR1, AOC2, AP1S2, AP2A1, APBB1IP, APLN, APLP1, APOE, APOL1, AQP11, ARFGAP3, ARHGAP10, ARHGAP33, ARHGDIB, ARHGEF17, ARHGEF19, ARHGEF40, ARL13A, ARL14, ARL5B, ARPP21, ARSA, ARSJ, ARVCF, ASAH2, ATP10A, ATP13A2, ATP2A3, ATP9A, ATXN10, AVIL, AVPR1A, BCAM, BCAN, BCL2A1, BEAN1, BHLHE40, BLOC1S6, BMF, BNIPL, BST1, BST2, BTD, C11orf86, C12orf57, C12orf76, C15orf62, C1QL4, C1QTNF1, C1R, C1orf116, C1orf52, C20orf144, C3orf18, C9orf72, CABP1, CACFD1, CACNA1G, CACNA2D2, CADM1, CALCB, CALCOCO1, CALHM5, CAMK2A, CAPN8, CARNMT1, CATSPER1, CATSPERG, CAV2, CBS, CCDC136, CCDC181, CCDC200, CCDC39, CCDC78, CCDC80, CCL2, CCL27, CCN5, CD160, CD163L1, CD274, CD40, CD59, CD70, CDADC1, CDC42BPG, CDH24, CDH9, CDHR3, CDK5R2, CDKL2, CDS1, CEACAM19, CEL, CEP135, CERCAM, CES4A, CFAP251, CGN, CHAC1, CHCHD7, CHMP2B, CHPF, CHRFAM7A, CHRNB1, CLCN1, CLDN12, CLDND2, CLOCK, CLTRN, CNGA4, CNIH2, CNOT12, CNOT6, COL11A2, COL1A1, COL28A1, COL4A3, COL4A4, COL5A1, COL7A1, COMMD8, CORO1A, CORO2B, CORO6, COX6B2, COXFA4L2, CPA4, CRABP2, CREG2, CRIM1, CRIP3, CRISPLD2, CRLF2, CTNNAL1, CTSS, CUZD1, CXCL8, CYB561D1, CYB5R1, CYP1A1, CYP39A1, CYP3A5, CYP4V2, CYSRT1, DAAM1, DBNDD2, DCLK1, DCP2, DCUN1D3, DDN, DDX60L, DEF6, DENND11, DHRS1, DIPK2A, DKK3, DLK2, DLL4, DMKN, DMRTA2, DNAJA4, DNAJB13, DNAJC12, DNM3, DOCK11, DOCK3, DOCK4, DOK3, DPYSL5, DRP2, DSEL, DUSP1, DUSP15, DUSP22, DUSP3, ECM1, EDIL3, EEF1A2, EEPD1, EFEMP1, EFHD2, EGFR, EGR1, EHD2, EIF1AX, EIF4E3, ELOVL2, ELOVL4, EML6, EPHA4, EPHX4, ERAP2, EREG, ESAM, ETNK2, EVI2B, EVI5L, EXOC7, EYA2, FADS3, FAM131B, FAM131C, FAM241A, FAM24B, FAM89A, FAT3, FAT4, FBXL15, FBXL16, FBXL17, FBXW10, FCER1G, FCHSD1, FCMR, FES, FGF11, FGF2, FKBP1B, FKBP7, FLNA, FNDC3A, FOXH1, FSTL3, FURIN, FXYD5, FYN, GALNT5, GALNT6, GAS6, GBGT1, GCSAM, GGT7, GLIPR1, GLIPR1L2, GLIPR2, GNB3, GNG2, GNG3, GNGT1, GNMT, GNPNAT1, GOLGA7B, GOLT1A, GPAT3, GPNMB, GPR137B, GPR162, GPR179, GPR180, GPR3, GPR68, GPRASP2, GPSM3, GPX3, GRAMD1C, GREM1, GRIK5, GRIN3A, GRN, GTPBP8, GXYLT1, H1-2, H2AC13, H2AC6, H2BC18, H2BC21, H3-5, H3C10, H4C8, HACD4, HAP1, HAS2, HCFC1R1, HECA, HIPK4, HLA-B, HLA-C, HOMER3, HOXA2, HOXB9, HOXD11, HS3ST1, HSPB8, IDS, IFI27, IFI27L2, IFI6, IFIT1, IFITM1, IFITM10, IFITM2, IFITM3, IGFBP6, IGLON5, IL11, IL18R1, IL1RAP, IL22RA1, IL31RA, IL7R, INCA1, INPP5A, INSIG2, INTS6L, IQCN, IRAK2, IRF4, IRF7, ISG15, ITGA1, ITGA11, ITGA4, ITGA5, ITGAX, ITGBL1, ITIH4, ITM2C, JPH3, KATNAL1, KCNAB3, KCNE4, KCNH3, KCNIP2, KCNQ1, KCNV1, KCTD11, KIF5A, KIFC2, KIRREL2, KLB, KLHDC8B, KLHL2, KLHL25, KLHL4, KNDC1, KPNA7, KRT222, KRT80, KRTAP3-1, KSR2, LAMC2, LAMP3, LAT2, LBX2, LCLAT1, LCP1, LDOC1, LGI3, LILRB3, LIMD2, LIMK2, LMNTD2, LMOD1, LMX1B, LOXL1, LOXL2, LPP, LRRC4B, LRRC56, LRRC66, LRRC8C, LRRN3, LSM11, LSR, LTB4R, LY6G5C, LYNX1, MAGED2, MAN2B2, MAP3K13, MAP4K2, MAPK8IP1, MAPRE2, MARCHF4, MARCHF9, MDGA1, MELTF, METRN, MFGE8, MFSD2B, MFSD8, MGARP, MGLL, MIGA1, MIGA2, MITF, MMP10, MMRN2, MOCS1, MOSPD3, MPC1, MPP2, MPZ, MSC, MTMR9, MUC12, MX1, MYH15, MYL9, MYO15A, MYO5A, MYPN, N4BP2, N4BP3, NAALADL1, NAGK, NAGS, NALCN, NAP1L5, NAPG, NCF2, NCMAP, NDRG4, NEK10, NEXN, NHLRC3, NIPAL4, NIPSNAP3A, NIPSNAP3B, NKD1, NKX6-1, NKX6-2, NLRP1, NOTCH4, NOVA2, NPC2, NPR3, NR1D2, NRBP2, NRGN, NRIP3, NRM, NRXN3, NUP58, NXPH4, OASL, OGFRL1, OLFML2B, OLR1, OR1F1, OSBPL6, OSTM1, OXCT1, OXR1, OXTR, P2RY2, P3H3, PADI3, PALM3, PAQR3, PARD6A, PARP12, PARP9, PAWR, PAX9, PBXIP1, PCDH18, PCMTD1, PCTP, PDCD4, PDE1C, PDE4C, PDGFB, PDGFRA, PDP1, PDSS2, PEAR1, PEX39, PGAP3, PGM2L1, PGRMC2, PHLPP2, PHTF2, PI4K2A, PIANP, PIK3IP1, PIK3R3, PIP4P2, PIP5KL1, PIWIL2, PJA2, PLA2G15, PLA2R1, PLAC1, PLAG1, PLAT, PLCXD2, PLEK2, PLEKHB1, PLEKHG6, PLEKHO2, PLPP5, PMAIP1, POLD4, POU2F2, POU4F1, PPL, PPP1R3F, PRADC1, PRICKLE2, PRICKLE4, PRKCZ, PROB1, PROC, PROX1, PRPH, PRR22, PRR36, PRRG4, PRSS16, PRSS22, PSCA, PSD, PSD3, PTCH2, PTGER4, PTGES3L, PTHLH, QRFP, QRICH2, QSOX1, R3HDM4, RAB30, RAB38, RAB40A, RAB41, RAB43, RADX, RASA2, RASA4, RASA4B, RASGRF2, RASSF10, RASSF2, RBM3, RBP7, RCBTB2, RECK, REEP2, RELL2, RETREG1, RGL3, RGS17, RGS9, RHBDF1, RIGI, RIMS3, RING1, RLN2, RNF121, RNF182, RNFT1, RP2, RPA4, RPGRIP1, RPS6KA2, RPS6KA5, RPS6KA6, RRM2B, RTL8C, RTN2, S100A3, SACK1B, SAMD13, SAMD4A, SAMD9, SAMTOR, SBK1, SBK3, SCG2, SCN1B, SCN2A, SCN3A, SCN4A, SCN9A, SEMA4F, SEMA6C, SEPSECS, SERINC4, SERPINB7, SERPINE1, SESN2, SGK3, SGPL1, SGTB, SH2B3, SH2D7, SHC3, SHC4, SIGIRR, SLC12A8, SLC17A7, SLC1A1, SLC1A4, SLC22A4, SLC24A4, SLC25A42, SLC2A12, SLC35A5, SLC37A1, SLC39A13, SLC41A2, SLC41A3, SLC45A1, SLC47A2, SLC48A1, SLC4A8, SLC50A1, SLC6A15, SLC6A9, SLC7A8, SLC8A1, SLC9A6, SLCO4C1, SMIM10L2B, SMIM29, SMPD1, SNCA, SORL1, SPACA6, SPAST, SPATA12, SPEG, SPHK1, SPOCD1, SPOCK1, SPP1, SPRED3, SPTB, SRGN, SRPX, SRPX2, SRRM3, STAC, STAT5B, STK17B, STK33, STK38L, STON1, STON1-GTF2A1L, STYK1, SUCNR1, SUCO, SUN2, SVIP, SWAP70, SYBU, SYK, SYNJ1, SYP, SYT11, SYTL2, TAC4, TAGLN, TAPBPL, TAS1R3, TBC1D19, TCAF2, TCAP, TCF21, TCF24, TCN1, TDG, TFPI2, TGFBR1, THEMIS2, THSD1, THY1, TIGD1, TIGD3, TIMP1, TJP2, TLR3, TLR4, TM7SF2, TMC3, TMC6, TMC7, TMCC2, TMEFF2, TMEM130, TMEM131L, TMEM132A, TMEM154, TMEM161B, TMEM221, TMEM243, TMEM25, TMEM26, TMEM86A, TMEM8B, TMT1A, TNFRSF11A, TNFRSF12A, TNFRSF9, TNFSF12, TNK1, TNNI3, TP53I3, TP53INP2, TRANK1, TRIM23, TRIM36, TRIML2, TRO, TRPA1, TSPAN17, TSPYL2, TSSK2, TTC14, TTC33, TTLL9, TUFT1, TULP3, TXK, UACA, UBASH3B, UBE2B, UBE2V2, UBE2W, UCN2, UGT2B10, UGT2B15, UGT2B7, UHMK1, ULBP1, UQCC6, USP2, VAMP1, VAMP7, VAV1, VAX1, VDR, VLDLR, VMO1, VSIR, VSX1, VWA5B2, VWA7, WASHC4, WBP2NL, WDR88, WNT5B, ZACN, ZCCHC10, ZCCHC12, ZDHHC22, ZFP1, ZFYVE1, ZIC5, ZNF213, ZNF365, ZNF580, ZNF705A, ZNF821, ZNF853, ZSWIM9

Column: 41467_2025_60547_MOESM3_ESM.xlsx-Total_level_downregulated-Unnamed_0
Genes (483): A1CF, AAGAB, ABCC1, ABCC6, ACAT1, ACBD5, ACOX2, ACP1, ACSL3, ACYP2, ADAMTS8, ADCY5, ADH1C, ADH6, AHCYL2, AKAP7, AKR1B10, AKR1B15, AKR1C2, ALDH1A1, AMMECR1, ANKRD33B, ANKRD42, ANKRD61, ANKS4B, ANO1, ANP32B, ANXA1, ANXA13, APOBEC3A, APOBEC3B, ARHGEF2, ARHGEF3, ARID3A, ARL2BP, ARMC3, ARRDC4, ASS1, ATL3, ATOH8, B4GALT5, BACH2, BCAS1, BCL2L14, BEST1, BHLHE41, BIRC5, BMP4, BMP7, BPIFB1, BRI3BP, BTG3, C17orf58, C20orf141, C3, C4BPA, C5orf22, C8orf48, CALM2, CAMKK2, CAPRIN1, CAT, CCDC121, CCDC87, CCND1, CCND3, CCP110, CD24, CD247, CD33, CD83, CDCA5, CDCA7, CDK19, CDK5R1, CDT1, CEACAM1, CEACAM3, CEACAM5, CEBPB, CEMIP, CENPF, CFAP46, CFAP53, CFAP57, CFAP69, CFL1, CHAMP1, CHCHD4, CHSY1, CIMAP3, CIT, CLVS1, CMBL, CNTNAP2, COMMD2, COQ5, CORO1C, CORO2A, CPEB1, CPN1, CRACR2A, CTH, CTSO, CXCR4, CYP1B1, CYP4F11, CYP4F3, DCDC1, DCP1A, DDC, DDR2, DEFB1, DENND2D, DGAT2, DHRS12, DHX33, DIRAS2, DIXDC1, DNAAF11, DNAI3, DNAI7, DNAL4, DNMT1, DNMT3B, DOC2B, DRC9, DRD1, DTL, DTX4, DUSP7, DUSP9, DUT, E2F2, E2F8, EAF1, EDNRA, EEF2K, EFCAB6, EIF3C, ELMO1, EML4, EN2, ENC1, ENKUR, ENPEP, ENTPD2, EPB41, EPS8L3, ESCO2, ESYT2, EXO1, F13B, FAM110B, FAM171A1, FAM3C, FAM78A, FAM86B2, FASN, FBXO36, FCGBP, FER1L6, FGB, FGFR2, FGFR3, FHIT, FMN1, FOXA1, FSTL5, FTH1, FTL, FUBP3, G0S2, GANAB, GAS2L1, GFOD1, GINS1, GINS2, GJA1, GJB2, GLYCTK, GNPDA1, GP1BB, GPD1L, GTF2I, HACD2, HGD, HHIP, HHIPL2, HINT1, HLF, HNF4G, HNRNPAB, HNRNPCL1, HNRNPCL2, HOXC4, HOXD13, HR, HS3ST3B1, HSD17B6, HSPD1, HYDIN, ICAM1, ID1, ID3, ID4, IFNGR1, IGFBP1, IGFBP3, IL2RG, IL6R, INHBB, INSYN2A, ITIH2, ITIH5, JAG1, KAZN, KCNJ12, KCNJ16, KCNJ2, KCNQ4, KIAA0825, KLF11, KMT5A, KNG1, KPNA2, KRT4, LAMC3, LEKR1, LGALSL, LHFPL2, LIAT1, LINGO1, LRATD2, LRP12, LRP8, LRRIQ1, LSM12, MACIR, MAL2, MALL, MAP2K1, MAPKAP1, MEST, METTL16, MEX3C, MGAT3, MIPEP, MISO1, MKNK2, MLLT3, MLXIP, MMAA, MRAP2, MRPL44, MRPS27, MTNR1A, MUC5AC, MUC5B, MYBL2, MYO1F, NACC2, NAMPT, NANOS1, NEB, NECAP2, NEK11, NEK6, NFE2L3, NFIL3, NKAIN1, NME1, NNMT, NOTCH2, NOTCH3, NOX1, NPNT, NPY4R2, NSFL1C, NTN1, NUDT19, NUDT21, NUPR1, NUTF2, OCRL, OLFM1, OLFML2A, ONECUT1, ONECUT2, OSCP1, OSGIN1, OXNAD1, PACSIN1, PAFAH2, PAPOLA, PCDHB11, PCSK6, PDE7A, PDZD8, PDZK1IP1, PECAM1, PECR, PGD, PGM2, PHACTR2, PIERCE1, PIP4K2B, PKDCC, PLCB1, PLD5, PLD6, PLEKHG1, PLLP, PLPPR1, PLXNC1, POGLUT3, POLD2, PON1, PPARGC1B, PPIL6, PPP1R14C, PPP1R14D, PPP2R2C, PRELID3B, PRIM1, PRR15L, PRRG1, PRRT4, PTGER2, PTGES, PTGES2, PTGS1, PTP4A2, PTPN11, PTPN9, QPRT, RAB27B, RAP2B, RAP2C, RARRES1, RASA3, RBM24, RBM43, RBMS1, REEP1, REEP4, RET, RFK, RIBC2, RLIG1, RNF122, RNF145, RRM1, RRP12, RUMY1, RUMY4, RYR1, S100P, SACK1A, SALL1, SAMD15, SENP1, SEPTIN5, SERBP1, SERP1, SERPINA1, SERPINI1, SERTAD2, SFRP5, SGMS2, SGO2, SH2D4A, SH3TC2, SKAP2, SLC16A9, SLC17A3, SLC18A2, SLC1A2, SLC23A1, SLC23A2, SLC26A9, SLC39A11, SLC51B, SLC6A14, SLC7A7, SLC9A2, SLCO4A1, SLPI, SNAP25, SNTB2, SNX32, SORCS2, SPATA21, SPDEF, SRXN1, SSPN, SSRP1, ST6GAL1, ST6GALNAC1, STEAP1, STEAP1B, SUDS3, SULT2B1, SUSD4, SYCP2, SYT6, SYT7, SZRD1, TAB2, TAF4B, TBC1D9, TDRD5, TENT2, TENT5C, TERT, TFAM, TFEC, TGM2, TGM3, TIMELESS, TIMM10B, TIMM17A, TIMP3, TLL1, TM4SF20, TM4SF5, TMEM120A, TMEM17, TMEM200B, TMEM37, TMEM64, TMEM65, TMTC2, TNFRSF21, TOB2, TOMM22, TRIM29, TSHZ1, TTF2, TTPA, TXN, U2AF1, UBFD1, UNC93B1, USH1C, VCF2, VDAC2, VTCN1, WNT4, WSB2, XBP1, XK, XRCC2, YKT6, ZBED4, ZFP14, ZFP82, ZFPM2, ZMYND12, ZNF221, ZNF229, ZNF233, ZNF239, ZNF28, ZNF35, ZNF350, ZNF354A, ZNF354C, ZNF471, ZNF485, ZNF544, ZNF561, ZNF562, ZNF585A, ZNF585B, ZNF616, ZNF649, ZNF695, ZNF704, ZNF724, ZNF761, ZNF772, ZWINT

Column: 41467_2025_60547_MOESM3_ESM.xlsx-Total_level_downregulated-GENE
Genes (484): A1CF, AAGAB, ABCC1, ABCC6, ACAT1, ACBD5, ACOX2, ACP1, ACSL3, ACYP2, ADAMTS8, ADCY5, ADH1C, ADH6, AHCYL2, AKAP7, AKR1B10, AKR1B15, AKR1C2, ALDH1A1, AMMECR1, ANKRD33B, ANKRD42, ANKRD61, ANKS4B, ANO1, ANP32B, ANXA1, ANXA13, APOBEC3A, APOBEC3B, ARHGEF2, ARHGEF3, ARID3A, ARL2BP, ARMC3, ARRDC4, ASS1, ATL3, ATOH8, B4GALT5, BACH2, BCAS1, BCL2L14, BEST1, BHLHE41, BIRC5, BMP4, BMP7, BPIFB1, BRI3BP, BTG3, C17orf58, C20orf141, C3, C4BPA, C5orf22, C8orf48, CALM2, CAMKK2, CAPRIN1, CAT, CCDC121, CCDC87, CCND1, CCND3, CCP110, CD24, CD247, CD33, CD83, CDCA5, CDCA7, CDK19, CDK5R1, CDT1, CEACAM1, CEACAM3, CEACAM5, CEBPB, CEMIP, CENPF, CFAP46, CFAP53, CFAP57, CFAP69, CFL1, CHAMP1, CHCHD4, CHSY1, CIMAP3, CIT, CLVS1, CMBL, CNTNAP2, COMMD2, COQ5, CORO1C, CORO2A, CPEB1, CPN1, CRACR2A, CTH, CTSO, CXCR4, CYP1B1, CYP4F11, CYP4F3, DCDC1, DCP1A, DDC, DDR2, DEFB1, DENND2D, DGAT2, DHRS12, DHX33, DIRAS2, DIXDC1, DNAAF11, DNAI3, DNAI7, DNAL4, DNMT1, DNMT3B, DOC2B, DRC9, DRD1, DTL, DTX4, DUSP7, DUSP9, DUT, E2F2, E2F8, EAF1, EDNRA, EEF2K, EFCAB6, EIF3C, ELMO1, EML4, EN2, ENC1, ENKUR, ENO1, ENPEP, ENTPD2, EPB41, EPS8L3, ESCO2, ESYT2, EXO1, F13B, FAM110B, FAM171A1, FAM3C, FAM78A, FAM86B2, FASN, FBXO36, FCGBP, FER1L6, FGB, FGFR2, FGFR3, FHIT, FMN1, FOXA1, FSTL5, FTH1, FTL, FUBP3, G0S2, GANAB, GAS2L1, GFOD1, GINS1, GINS2, GJA1, GJB2, GLYCTK, GNPDA1, GP1BB, GPD1L, GTF2I, HACD2, HGD, HHIP, HHIPL2, HINT1, HLF, HNF4G, HNRNPAB, HNRNPCL1, HNRNPCL2, HOXC4, HOXD13, HR, HS3ST3B1, HSD17B6, HSPD1, HYDIN, ICAM1, ID1, ID3, ID4, IFNGR1, IGFBP1, IGFBP3, IL2RG, IL6R, INHBB, INSYN2A, ITIH2, ITIH5, JAG1, KAZN, KCNJ12, KCNJ16, KCNJ2, KCNQ4, KIAA0825, KLF11, KMT5A, KNG1, KPNA2, KRT4, LAMC3, LEKR1, LGALSL, LHFPL2, LIAT1, LINGO1, LRATD2, LRP12, LRP8, LRRIQ1, LSM12, MACIR, MAL2, MALL, MAP2K1, MAPKAP1, MEST, METTL16, MEX3C, MGAT3, MIPEP, MISO1, MKNK2, MLLT3, MLXIP, MMAA, MRAP2, MRPL44, MRPS27, MTNR1A, MUC5AC, MUC5B, MYBL2, MYO1F, NACC2, NAMPT, NANOS1, NEB, NECAP2, NEK11, NEK6, NFE2L3, NFIL3, NKAIN1, NME1, NNMT, NOTCH2, NOTCH3, NOX1, NPNT, NPY4R2, NSFL1C, NTN1, NUDT19, NUDT21, NUPR1, NUTF2, OCRL, OLFM1, OLFML2A, ONECUT1, ONECUT2, OSCP1, OSGIN1, OXNAD1, PACSIN1, PAFAH2, PAPOLA, PCDHB11, PCSK6, PDE7A, PDZD8, PDZK1IP1, PECAM1, PECR, PGD, PGM2, PHACTR2, PIERCE1, PIP4K2B, PKDCC, PLCB1, PLD5, PLD6, PLEKHG1, PLLP, PLPPR1, PLXNC1, POGLUT3, POLD2, PON1, PPARGC1B, PPIL6, PPP1R14C, PPP1R14D, PPP2R2C, PRELID3B, PRIM1, PRR15L, PRRG1, PRRT4, PTGER2, PTGES, PTGES2, PTGS1, PTP4A2, PTPN11, PTPN9, QPRT, RAB27B, RAP2B, RAP2C, RARRES1, RASA3, RBM24, RBM43, RBMS1, REEP1, REEP4, RET, RFK, RIBC2, RLIG1, RNF122, RNF145, RRM1, RRP12, RUMY1, RUMY4, RYR1, S100P, SACK1A, SALL1, SAMD15, SENP1, SEPTIN5, SERBP1, SERP1, SERPINA1, SERPINI1, SERTAD2, SFRP5, SGMS2, SGO2, SH2D4A, SH3TC2, SKAP2, SLC16A9, SLC17A3, SLC18A2, SLC1A2, SLC23A1, SLC23A2, SLC26A9, SLC39A11, SLC51B, SLC6A14, SLC7A7, SLC9A2, SLCO4A1, SLPI, SNAP25, SNTB2, SNX32, SORCS2, SPATA21, SPDEF, SRXN1, SSPN, SSRP1, ST6GAL1, ST6GALNAC1, STEAP1, STEAP1B, SUDS3, SULT2B1, SUSD4, SYCP2, SYT6, SYT7, SZRD1, TAB2, TAF4B, TBC1D9, TDRD5, TENT2, TENT5C, TERT, TFAM, TFEC, TGM2, TGM3, TIMELESS, TIMM10B, TIMM17A, TIMP3, TLL1, TM4SF20, TM4SF5, TMEM120A, TMEM17, TMEM200B, TMEM37, TMEM64, TMEM65, TMTC2, TNFRSF21, TOB2, TOMM22, TRIM29, TSHZ1, TTF2, TTPA, TXN, U2AF1, UBFD1, UNC93B1, USH1C, VCF2, VDAC2, VTCN1, WNT4, WSB2, XBP1, XK, XRCC2, YKT6, ZBED4, ZFP14, ZFP82, ZFPM2, ZMYND12, ZNF221, ZNF229, ZNF233, ZNF239, ZNF28, ZNF35, ZNF350, ZNF354A, ZNF354C, ZNF471, ZNF485, ZNF544, ZNF561, ZNF562, ZNF585A, ZNF585B, ZNF616, ZNF649, ZNF695, ZNF704, ZNF724, ZNF761, ZNF772, ZWINT

Column: 41467_2025_60547_MOESM3_ESM.xlsx-NC_ratio_over_2-Unnamed_0
Genes (403): A1BG, ABCC11, ABHD17C, ACADS, ACBD6, ACER2, ACOT8, ADAMTS7, ADPRHL1, AIFM3, ALKBH8, AMBRA1, ANGPTL1, ANK1, ANKRD22, ANKRD39, ANKRD55, AP1M1, AP5S1, AP5Z1, APBA2, APOBEC3H, ARHGAP22, ARHGAP26, ARHGAP39, ARHGEF1, ARHGEF25, ARL17B, ARMH3, BAX, BBC3, BCO1, BRD1, BRD3, BRD3OS, BRICD5, BRSK2, BTBD19, BTNL9, C16orf95, C5AR1, CABCOCO1, CACTIN, CAPS, CARD9, CARMIL2, CASKIN1, CATSPERB, CBR3, CBX2, CCDC157, CCDC169-SOHLH2, CCDC32, CCDC61, CCDC85B, CCDC97, CCNB1IP1, CDCA3, CDH5, CDH8, CDK16, CENPV, CEP112, CEP76, CERKL, CFAP20DC, CHGA, CHRM3, CHST12, CIC, CIMAP1B, CITED2, CLASRP, CLBA1, CLCF1, CLEC2D, COL27A1, CPSF3, CREB3L1, CREBZF, CST1, CTHRC1, CTNS, CXorf38, DAB2IP, DDAH1, DDB2, DDX49, DEAF1, DIS3L2, DMWD, DNAAF8, DNAJC11, DND1, DRC4, DUSP18, DUSP8, DVL3, EBI3, EDC3, EDN2, EIF2B4, ELAC1, EMILIN3, ENO4, ETV4, ETV6, EVI5L, EVL, F2, F5, FAM184B, FAM50B, FANCD2, FANCD2OS, FBXO32, FBXW5, FFAR4, FLT4, FN3K, FOSL1, FOSL2, FOXJ2, FOXM1, FRY, GABBR1, GALT, GAS2, GATAD1, GBP1, GOLGA1, GPC2, GPD1, GRAMD4, GTF2F1, GTPBP2, H1-3, H2BC15, HAS3, HDAC10, HDAC5, HDGFL2, HDLBP, HDX, HES1, HEY1, HGS, HHEX, HINFP, HOXB2, HOXC13, HPS3, HRK, HROB, HSD3B7, ID2, IGSF9B, IL11RA, IL21R, IL23A, IL3RA, INCENP, INO80B, ISL2, ITFG2, JMJD6, JPT2, JUN, KAT14, KATNIP, KCNF1, KCNJ6, KDM6B, KIF12, KLF4, KLF5, KLHDC7A, KLHDC9, KLHL12, KLHL36, KRT86, L3HYPDH, LCA5, LDHAL6A, LGALS4, LHFPL4, LIMK1, LINGO2, LPIN3, LRRC36, LRRC46, LUC7L, LUC7L3, MAFK, MAMDC4, MAML3, MAMLD1, MAN2C1, MAOB, MAP3K6, MAP4, MAPK8IP3, MAT1A, MC1R, MECOM, MED20, MEIOB, MFN2, MFSD11, MGAT5B, MGRN1, MICALL1, MOB3A, MRI1, MRM1, MSS51, MXD4, MYC, MYH14, MYH9, MYO1D, NAPRT, NARF, NAV2, NBPF10, NCOA5, NDOR1, NEIL1, NHERF2, NISCH, NKX2-5, NKX3-1, NOXA1, NOXRED1, NR0B1, NR2F1, NR4A1, NR5A2, NT5DC3, NUDT3, OAS2, OCEL1, OPLAH, OSR1, PAG1, PBX4, PCMTD2, PDE1A, PDK2, PET117, PEX1, PEX11G, PHF21A, PHKB, PIGW, PIK3R2, PKIB, PLCD4, PNMA6A, POGZ, POLD1, POLR3E, POM121, POM121C, POMZP3, POP4, PRCD, PRICKLE1, PRKCB, PRKG2, PRPF40B, PRR5, PSIP1, PSMB10, PYGB, QTRT1, R3HDM1, RALGDS, RBFOX3, RBM33, RBMS2, RBMS3, RCL1, RCN3, REC8, RELB, RFNG, RFX1, RGMB, RGS9BP, RHBDF2, RHOBTB2, RHPN1, RIC3, RIMBP3, RMND5B, RNF168, RPGR, RPP38, RSRC1, RTEL1, RUBCN, S100A1, SAFB, SAMD14, SBNO2, SDC2, SETD1B, SF3A2, SGSM3, SH2D2A, SHBG, SHOX2, SHTN1, SIPA1L3, SLC25A18, SLC25A51, SLC27A5, SLC45A4, SLC52A1, SNRNP35, SNRNP70, SNX21, SP1, SPDYE2, SREK1IP1, SRGAP2, SRRM1, SRSF6, ST3GAL2, STAMBPL1, STK26, STKLD1, STXBP1, STXBP2, SUPT5H, SYDE1, SYNE3, TAOK3, TBX2, TLNRD1, TMEM156, TMEM184A, TMEM59L, TNIP1, TP53RK, TPRG1, TPSG1, TRAF7, TRAPPC6B, TRERF1, TRIM54, TSACC, TTLL1, TTLL13, TUBB1, TYK2, TYMP, UBXN6, ULK1, UPF1, USB1, USF2, USP11, VAC14, VASP, VIPAS39, VMAC, VWCE, WDFY1, WDR55, WDR90, WDR97, ZBTB4, ZBTB46, ZC3H11A, ZDHHC6, ZFHX2, ZFHX3, ZG16B, ZHX2, ZIC2, ZMAT3, ZMYM5, ZNF165, ZNF212, ZNF398, ZNF432, ZNF438, ZNF442, ZNF460, ZNF526, ZNF530, ZNF549, ZNF555, ZNF696, ZNF706, ZNF764, ZNF773, ZNF814, ZNF891, ZNG1C, ZSCAN16

Column: 41467_2025_60547_MOESM3_ESM.xlsx-NC_ratio_over_2-GENE
Genes (400): A1BG, ABCC11, ABHD17C, ACADS, ACBD6, ACER2, ACOT8, ADAMTS7, ADPRHL1, AIFM3, ALKBH8, AMBRA1, ANGPTL1, ANK1, ANKRD22, ANKRD39, ANKRD55, AP1M1, AP5S1, AP5Z1, APBA2, APOBEC3H, ARHGAP22, ARHGAP26, ARHGAP39, ARHGEF1, ARHGEF25, ARL17B, ARMH3, BAX, BBC3, BCO1, BRD1, BRD3, BRD3OS, BRICD5, BRSK2, BTBD19, BTNL9, C16orf95, C5AR1, CABCOCO1, CACTIN, CAPS, CARD9, CARMIL2, CASKIN1, CATSPERB, CBR3, CBX2, CCDC157, CCDC169-SOHLH2, CCDC32, CCDC61, CCDC85B, CCDC97, CCNB1IP1, CDCA3, CDH5, CDH8, CDK16, CENPV, CEP112, CEP76, CERKL, CFAP20DC, CHGA, CHRM3, CHST12, CIC, CIMAP1B, CITED2, CLASRP, CLBA1, CLCF1, CLEC2D, COL27A1, CPSF3, CREB3L1, CREBZF, CST1, CTHRC1, CTNS, CXorf38, DAB2IP, DDAH1, DDB2, DDX49, DEAF1, DIS3L2, DMWD, DNAAF8, DNAJC11, DND1, DRC4, DUSP18, DUSP8, DVL3, EBI3, EDC3, EDN2, EIF2B4, ELAC1, EMILIN3, ENO4, ETV4, ETV6, EVI5L, EVL, F2, F5, FAM184B, FAM50B, FANCD2, FANCD2OS, FBXO32, FBXW5, FFAR4, FLT4, FN3K, FOSL1, FOSL2, FOXJ2, FOXM1, FRY, GABBR1, GALT, GAS2, GATAD1, GBP1, GOLGA1, GPC2, GPD1, GRAMD4, GTF2F1, GTPBP2, H1-3, H2BC15, HAS3, HDAC10, HDAC5, HDLBP, HDX, HES1, HEY1, HGS, HHEX, HINFP, HOXB2, HOXC13, HPS3, HRK, HROB, HSD3B7, ID2, IGSF9B, IL11RA, IL21R, IL23A, IL3RA, INCENP, INO80B, ISL2, ITFG2, JMJD6, JUN, KAT14, KATNIP, KCNF1, KCNJ6, KDM6B, KIF12, KLF4, KLF5, KLHDC7A, KLHDC9, KLHL12, KLHL36, KRT86, L3HYPDH, LCA5, LDHAL6A, LGALS4, LHFPL4, LIMK1, LINGO2, LPIN3, LRRC36, LRRC46, LUC7L, LUC7L3, MAFK, MAMDC4, MAML3, MAMLD1, MAN2C1, MAOB, MAP3K6, MAP4, MAPK8IP3, MAT1A, MC1R, MECOM, MED20, MEIOB, MFN2, MFSD11, MGAT5B, MGRN1, MICALL1, MOB3A, MRI1, MRM1, MSS51, MXD4, MYC, MYH14, MYH9, MYO1D, NAPRT, NARF, NAV2, NBPF10, NCOA5, NDOR1, NEIL1, NHERF2, NISCH, NKX2-5, NKX3-1, NOXA1, NOXRED1, NR0B1, NR2F1, NR4A1, NR5A2, NT5DC3, NUDT3, OAS2, OCEL1, OPLAH, OSR1, PAG1, PBX4, PCMTD2, PDE1A, PDK2, PET117, PEX1, PEX11G, PHF21A, PHKB, PIGW, PIK3R2, PKIB, PLCD4, PNMA6A, POGZ, POLD1, POLR3E, POM121, POM121C, POMZP3, POP4, PRCD, PRICKLE1, PRKCB, PRKG2, PRPF40B, PRR5, PSIP1, PSMB10, PYGB, QTRT1, R3HDM1, RALGDS, RBFOX3, RBM33, RBMS2, RBMS3, RCL1, RCN3, REC8, RELB, RFNG, RFX1, RGMB, RGS9BP, RHBDF2, RHOBTB2, RHPN1, RIC3, RIMBP3, RMND5B, RNF168, RPGR, RPP38, RSRC1, RTEL1, RUBCN, S100A1, SAFB, SAMD14, SBNO2, SDC2, SETD1B, SF3A2, SGSM3, SH2D2A, SHBG, SHOX2, SHTN1, SIPA1L3, SLC25A18, SLC25A51, SLC27A5, SLC45A4, SLC52A1, SNRNP35, SNRNP70, SNX21, SP1, SPDYE2, SREK1IP1, SRGAP2, SRRM1, SRSF6, ST3GAL2, STAMBPL1, STK26, STKLD1, STXBP1, STXBP2, SUPT5H, SYDE1, SYNE3, TAOK3, TBX2, TLNRD1, TMEM156, TMEM184A, TMEM59L, TNIP1, TP53RK, TPRG1, TPSG1, TRAF7, TRAPPC6B, TRERF1, TRIM54, TSACC, TTLL1, TTLL13, TUBB1, TYK2, TYMP, UBXN6, ULK1, UPF1, USB1, USF2, USP11, VAC14, VASP, VIPAS39, VMAC, VWCE, WDFY1, WDR55, WDR90, WDR97, ZBTB4, ZBTB46, ZC3H11A, ZDHHC6, ZFHX2, ZFHX3, ZG16B, ZHX2, ZIC2, ZMAT3, ZMYM5, ZNF165, ZNF212, ZNF398, ZNF432, ZNF438, ZNF442, ZNF460, ZNF526, ZNF530, ZNF549, ZNF555, ZNF696, ZNF706, ZNF764, ZNF773, ZNF814, ZNF891, ZSCAN16

Column: 41467_2025_60547_MOESM3_ESM.xlsx-LENG8-dependent_features-Gene_Name
Genes (388): A1BG, ABCC11, ABHD17C, ACADS, ACBD6, ACER2, ACOT8, ADAMTS7, ADPRHL1, AIFM3, ALKBH8, AMBRA1, ANGPTL1, ANK1, ANKRD22, ANKRD39, ANKRD55, AP1M1, AP5S1, AP5Z1, APBA2, APOBEC3H, ARHGAP22, ARHGAP26, ARHGAP39, ARHGEF1, ARHGEF25, ARL17B, BAX, BBC3, BCO1, BRD1, BRD3, BRICD5, BRSK2, BTBD19, BTNL9, C16orf95, C5AR1, CACTIN, CAPS, CARD9, CARMIL2, CASKIN1, CATSPERB, CBR3, CBX2, CCDC157, CCDC169-SOHLH2, CCDC61, CCDC85B, CCDC97, CCNB1IP1, CDCA3, CDH5, CDH8, CDK16, CENPV, CEP112, CEP76, CERKL, CHGA, CHRM3, CHST12, CIC, CIMAP1B, CITED2, CLASRP, CLCF1, CLEC2D, COL27A1, CPSF3, CREB3L1, CREBZF, CST1, CTHRC1, CTNS, CXorf38, DAB2IP, DDAH1, DDB2, DDX49, DEAF1, DIS3L2, DMWD, DNAAF8, DNAJC11, DND1, DRC4, DUSP18, DUSP8, DVL3, EBI3, EDC3, EDN2, EIF2B4, ELAC1, EMILIN3, ENO4, ETV4, ETV6, EVI5L, EVL, F2, F5, FAM184B, FAM50B, FANCD2, FANCD2OS, FBXO32, FBXW5, FFAR4, FLT4, FN3K, FOSL1, FOSL2, FOXJ2, FOXM1, FRY, GABBR1, GALT, GAS2, GATAD1, GBP1, GOLGA1, GPC2, GPD1, GRAMD4, GTF2F1, GTPBP2, HAS3, HDAC10, HDAC5, HDLBP, HDX, HES1, HEY1, HGS, HHEX, HINFP, HOXB2, HOXC13, HPS3, HRK, HSD3B7, ID2, IGSF9B, IL11RA, IL21R, IL23A, IL3RA, INCENP, INO80B, ISL2, ITFG2, JMJD6, JUN, KAT14, KCNF1, KCNJ6, KDM6B, KIF12, KLF4, KLF5, KLHDC7A, KLHDC9, KLHL12, KLHL36, KRT86, L3HYPDH, LCA5, LDHAL6A, LGALS4, LHFPL4, LIMK1, LINGO2, LPIN3, LRRC36, LRRC46, LUC7L, LUC7L3, MAFK, MAMDC4, MAML3, MAMLD1, MAN2C1, MAOB, MAP3K6, MAP4, MAPK8IP3, MAT1A, MC1R, MECOM, MED20, MEIOB, MFN2, MFSD11, MGAT5B, MGRN1, MICALL1, MOB3A, MRI1, MRM1, MSS51, MXD4, MYC, MYH14, MYH9, MYO1D, NAPRT, NARF, NAV2, NBPF10, NCOA5, NDOR1, NEIL1, NHERF2, NISCH, NKX2-5, NKX3-1, NOXA1, NOXRED1, NR0B1, NR2F1, NR4A1, NR5A2, NT5DC3, NUDT3, OAS2, OCEL1, OPLAH, OSR1, PAG1, PBX4, PCMTD2, PDE1A, PDK2, PET117, PEX1, PEX11G, PHF21A, PHKB, PIGW, PIK3R2, PKIB, PLCD4, PNMA6A, POGZ, POLD1, POLR3E, POM121, POM121C, POMZP3, POP4, PRCD, PRICKLE1, PRKCB, PRKG2, PRPF40B, PRR5, PSIP1, PSMB10, PYGB, QTRT1, R3HDM1, RALGDS, RBFOX3, RBM33, RBMS2, RBMS3, RCL1, RCN3, REC8, RELB, RFNG, RFX1, RGMB, RGS9BP, RHBDF2, RHOBTB2, RHPN1, RIC3, RIMBP3, RMND5B, RNF168, RPGR, RPP38, RSRC1, RTEL1, RUBCN, S100A1, SAFB, SAMD14, SBNO2, SDC2, SETD1B, SF3A2, SGSM3, SH2D2A, SHBG, SHOX2, SHTN1, SIPA1L3, SLC25A18, SLC25A51, SLC27A5, SLC45A4, SLC52A1, SNRNP35, SNRNP70, SNX21, SP1, SPDYE2, SREK1IP1, SRGAP2, SRRM1, SRSF6, ST3GAL2, STAMBPL1, STK26, STKLD1, STXBP1, STXBP2, SUPT5H, SYDE1, SYNE3, TAOK3, TBX2, TMEM156, TMEM184A, TMEM59L, TNIP1, TP53RK, TPRG1, TPSG1, TRAF7, TRAPPC6B, TRERF1, TRIM54, TSACC, TTLL1, TUBB1, TYK2, TYMP, UBXN6, ULK1, UPF1, USB1, USF2, USP11, VAC14, VASP, VIPAS39, VMAC, VWCE, WDFY1, WDR55, WDR90, WDR97, ZBTB4, ZBTB46, ZC3H11A, ZDHHC6, ZFHX2, ZFHX3, ZG16B, ZHX2, ZIC2, ZMAT3, ZMYM5, ZNF165, ZNF212, ZNF398, ZNF432, ZNF438, ZNF442, ZNF460, ZNF526, ZNF530, ZNF549, ZNF555, ZNF696, ZNF706, ZNF764, ZNF773, ZNF814, ZNF891, ZSCAN16
